Paper: PMC4303118
Gene lists read by software from the paper's tables and supplementary files (Rummagene). Names were converted to human gene symbols, whatever the organism studied; row order is not kept.

Column: 13058_2014_437_MOESM5_ESM.xlsx-75percentKNN20120910b-Unnamed_1
Caption: characteristic of each tumour type, we first identified pY sites detected in at least 7**5**  Additional file 5: Table S2.: 381 highly reproducible pY sites. (XLSX 122 KB)
Genes (144): SEPTIN9 HGS PTGR1 PLCG1 CRIP2 SHB LYN DLG1 DYRK4 PRMT1 PLEC SUPV3L1 IDH3A RIN1 STAM2 ERBB3 ITSN2 PGAM1 PABPC1 PACS1 LDHA NAXD CAVIN1 HIPK1 PKP3 PALLD APLP2 ANKAR ERBB2 PIN4 WDR1 TRAF4 UQCRC2 ANXA2 ACLY CILK1 ACKR3 KIT EEF1A1 CBL IRS1 CEP55 HCK ABL2 FGR EFNB1 ANXA6 SIRPA EPS8 PIK3R2 TLN2 DTD2 DCTN2 DOK1 PARD3 F11R RIN2 DDX3X ABI1 PAG1 JAK1 PREX2 FES INPP5D MEMO1 G6PD EGFR MYO1F AXL CAP1 PTPRA CDK16 SKAP2 SHC1 STAT3 BCAR1 PEAK1 PGK1 ELMO2 LPP TXNRD1 MPZL1 KIAA1217 ANXA5 WASL INPPL1 DDR2 BCR PTPRE IRS2 GSK3A NEDD9 EPHA2 PIN1 NCS1 LCK EIF3B PTK2 PGM1 PTBP1 ARRB2 EEF2 UMPS MET EFS KHNYN DDR1 CAV1 TNS2 CDK1 CDK2 OPHN1 NAA10 TJP2 RAN FYB1 TEC TLN1 WAS CRKL SEPTIN7 FRK DLG3 GAB1 CCN6 LDHB TNK2 TFRC SPTBN1 MYOF CDCP1 ESYT1 PECAM1 TKT MYH9 UHRF1 PTK2B MYH10 DAB2 PAFAH1B1 VASP ARPC3 SHF RASA3

Column: 13058_2014_437_MOESM2_ESM.xlsx-All_0_75LP_pY-Sites_763-Unnamed_1
Caption: in which implanted transgenic or gene-knockout mammary epithelium develops in an otherwise wild-type host [**2**]  Additional file 2: Table S1.: 763 pY sites identified from the pY profiling of p53, Her2 and PyMT mammary mouse tumours. (XLSX 166 KB)
Genes (287): PLCG2 CCN6 PAG1 TKT DRG1 PIN4 ABL2 DDX3X ELP4 ACADL TNK2 NAA15 RIN2 EEF2 MPRIP GOSR1 PYGB MYO1D LYN BANF1 TFRC AIP RAI14 TLN2 EIF3D FYB1 APLP2 ITSN2 KLC1 ELMO1 HDDC3 GATM SKAP2 PTBP1 MYH1 INPPL1 TGM2 HINT1 ALDOA G6PD MYH4 HGS PALLD DHX57 ANXA2 ACKR3 CDCP1 PLCD3 DDR1 PLCG1 USO1 MELK DCTN2 DLG1 EPS15 CAV1 EFHD2 IST1 UAP1 PGAM2 CAV2 GAR1 ERBB2 DOK1 COPB2 NAA10 TLN1 DAPP1 DSG2 DAB2 RFC1 PGAM1 FLNC PACS1 CBL SFPQ EPHA2 UBXN6 UMPS SHC1 PKP3 KAT2A MYOF ELMO2 TWF1 EXOC4 PARD3 VDAC1 CTBP1 BCAR1 PTBP3 FLII SBF1 EHD4 BCR ESYT1 LDHB EIF3B LDHA PIN1 MYH9 MVP RIN1 RASA2 CKS2 ANXA8 SVIL DDR2 PGM1 LSM2 UPP1 IRS1 AXL KIAA1217 DLG3 SEPTIN9 CDK16 SF3B4 BPNT1 DTD2 GPSM3 ANXA5 HSPA9 ATR LPP DCTN4 TSN HCK FCHO2 PALS1 GPSM2 MYH7 ABI1 HADHA CCDC88A LASP1 KHNYN ANXA6 PTPRE GMPR2 LAYN CAVIN1 WDR44 SEPTIN7 SHC4 CDK1 SDC4 PAK1 FLNB NEDD9 EIF1 JAK1 PEAK1 STAM2 MEMO1 CASS4 CDV3 KIT CRKL UFM1 IRS2 PTK2 BAG3 FCGR1A CLIC6 RIOK2 PTK2B OPHN1 MYH10 FGR RAN ARRB2 DNMT1 SHF EGFR NCS1 UHRF1 GPRC5A GSK3A DCAF8 PTGR1 FXR1 KLC2 EEF1A1 VDAC2 UQCRC2 STAU1 PKP1 TXNRD1 TRAF4 EIF3I ANKAR EFNB1 AAK1 HIPK1 SHB WAS DAAM1 EXOC2 PSME2 MT-CYB SRSF3 PDE4DIP PALMD FRS2 PLPBP SCRIB ANXA1 DKC1 EPS8 CDK2 KCNH2 IDH3A PABPC1 MYO1C GAB1 CRIP2 PTPRA GIT1 TAMALIN TNS2 WASL STAT3 MYO1F PHB2 SUPV3L1 VAV1 WDR1 AGPS TIE1 PREX2 GSTP1 ERBB3 TJP2 PSMD8 LIMA1 EFS SIRPA PLEC PGK1 PRMT1 TTC23 CAP1 VAT1 DYRK4 F11R ARPC3 DDX1 BST2 FGFR1 AKT2 THOP1 PECAM1 DHRS1 AHCY CAPZB MET CEP55 FRK NUDT21 FES PKP4 TPM1 IFT74 ALDOC RASA3 SPTBN1 EPN2 MUC15 MPZL1 SND1 ADAM8 TEC TWF2 PYGM VASP ACLY INPP5D NAXD ANXA11 DENND2B ELP1 LCK PIK3R2 PAFAH1B1 CILK1 ARAP2
